Paper: PMC9123639
Source: Rummagene, which extracts columns of genes from supplementary tables. Genes are given as human symbols even where the study used another organism, and not in the table's order.

Column: GHFBB-15-39.nxml--Primer
Genes (6): SOCS1 SOCS6 SOCS5 SOCS3 GAPDH SOCS2
